Paper: PMC12448188
Source: Rummagene, which extracts columns of genes from supplementary tables. Genes are given as human symbols even where the study used another organism, and not in the table's order.

Column: kfaf078_supplementary_data.docx-4-Target
Genes (14): CXCL10, IL6, IL17A, IL13, IL4, IL5, IFNA1, IL10, CCL2, IL1B, TNF, CCL5, IL2, IL18

Column: kfaf078_supplementary_data.docx-5-Target
Genes (11): CCL5, IL10, IL5, IL2, IL13, IL1B, CXCL10, IL18, IL17A, TNF, CCL2
